Paper: PMC10202199
Source: Rummagene, which extracts columns of genes from supplementary tables. Genes are given as human symbols even where the study used another organism, and not in the table's order.

Column: pgpm-16-449.nxml--Gene
Caption: summary of the human genetic variants important for antimalarial drug metabolism is shown in **Table 1**  CYP450 Single Nucleotide Polymorphisms Involved in Antimalarial Drugs MetabolismCYP2C8CYP2C8*3CYP2B6CYP3A4CYP3A5CYP1A1CYP1B1CYP2A6CYP2A6*4CCYP2A6*2 (rs1801272)
Genes (7): CYP1A1 CYP1B1 CYP2A6 CYP2B6 CYP2C8 CYP3A4 CYP3A5
